Paper: PMC9636110
Source: Rummagene, which extracts columns of genes from supplementary tables. Genes are given as human symbols even where the study used another organism, and not in the table's order.

Column: 13346_2022_1172_MOESM1_ESM.docx-1-Unnamed_3
Caption: as when compared to the oral DXH solution group (73.6 ± 3.2 s), Fig. **S4**  Supplementary file1 (DOCX 1280 KB)
Genes (10): ATP5PF F10 F11 F12 F2 F3 F5 F7 F8 F9
